Paper: PMC8705550
Gene lists read by software from the paper's tables and supplementary files (Rummagene). Names were converted to human gene symbols, whatever the organism studied; row order is not kept.

Column: pharmaceutics-13-02064.nxml--Target
Caption: values of Caco2 apparent permeability (Table S11). Overall, this analysis identified 10 repurposable drugs (**Table 1**)  Repurposable candidates for oxidative-stress phenotype in MS. The table shows drug candidates with their mechanism of action and clinical trial status for each target. The queried databases are also reportedCARM1MAPK1CDK4STAT3FOS
Genes (5): CDK4 MAPK1 FOS STAT3 CARM1
